Gene lists read by software from the paper's tables and supplementary files (Rummagene). Names were converted to human gene symbols, whatever the organism studied; row order is not kept.

Genes (54): TGM3 LGALS7 ECM1 COL5A1 ANXA3 ANXA6 LUM FLG ANXA4 SBSPON ANGPTL6 SPARC SERPINB9 S100A7 FBN2 SERPINB6 CTSA PLXNB2 CRIM1 CTSZ ANXA1 S100A9 VWF PLG CSTA DMBT1 CRELD1 PAPLN ITIH5 NTN4 TGM1 S100A11 HRNR CTSB S100A12 S100P MUC5B SERPINB3 FGF1 S100A14 SLPI A2M SERPINB12 MFAP2 MMRN2 SERPINB1 A2ML1 CST6 HRG CSTB S100A10 CCN2 TNC THSD4
Column: v1.xml-Table_2-Gene_name

Genes (24): BGN SBSPON FGA TINAGL1 FGB COL6A2 COL3A1 FGG TGFBI DCN POSTN VWA8 COL6A3 COL12A1 VTN MGP ASPN EMILIN1 COL6A1 DPT COL1A2 VWA5B2 NPNT COL1A1
Column: v1.xml-Table_3-Structural_ECM_proteins_Lennon_n_24

Genes (17): COL3A1 FGB TGFBI COL6A2 COL6A1 COL6A3 FGA TINAGL1 NPNT EMILIN1 MGP FGG POSTN BGN VTN COL1A2 COL1A1
Column: v1.xml-Table_3-Structural_ECM_proteins_current_study_n_17

Genes (24): COL4A3 LAMA5 FN1 AGRN TINAG COL4A2 HMCN1 FBLN1 LAMB1 COL4A1 LAMA2 COL4A6 FRAS1 COL4A4 HSPG2 VWA1 NID2 LAMB2 FBN1 LAMC1 COL4A5 COL15A1 COL18A1 NID1
Column: v1.xml-Table_4-GBM_proteins_Lennon_n_24

Genes (21): AGRN COL4A3 LAMC1 LAMA2 NID1 COL18A1 HSPG2 NID2 LAMA3 VWA1 COL4A1 FBN1 LAMB1 LAMA4 LAMB2 COL4A5 COL4A4 COL4A2 LAMA5 FN1 FBLN1
Column: v1.xml-Table_4-GBM_proteins_current_study_n_21

Paper: PMC5237413
